Paper: PMC5820258
Source: Rummagene, which extracts columns of genes from supplementary tables. Genes are given as human symbols even where the study used another organism, and not in the table's order.

Column: 41467_2018_3170_MOESM4_ESM.xlsx-Clonal_Composition-Gene_Hugo
Caption: wide spectrum of evolutionary dynamics, including linear, divergent, and convergent evolution (Fig. 2 and **Supplementary Data**)  Supplementary Data 1
Genes (178): AANAT ABI1 ADCY6 ADGRG3 ALOX5 AMER3 AMPH ANGEL1 AOC3 ARHGEF11 ARL6IP5 ARMH3 ASCC3 B3GAT1 BBX BEST3 BIRC3 BRAF BSN BTG1 C10orf53 C1QTNF2 CASP2 CCDC32 CD93 CDC42BPB CLCA1 CLEC3A CLYBL CNTNAP2 COL11A1 CPAMD8 CPS1 CRTAP CSF1R CSMD2 CTNND2 CYP17A1 CYP26A1 DMRTC2 DMXL2 ECT2 EEFSEC EPB41L4A EPHA2 ERBB4 ESYT1 ETHE1 FAM120B FAM184A FBN2 FBXW11 FLG FRYL G6PC2 GABPB1 GDAP1 GOLGA1 GOLGA4 GUCY1A1 H2AC11 HAO2 HDC HIP1R HLA-DRB5 HMCN1 HPCAL4 HROB HTR2A IGF2BP2 IGF2R INTS12 ITPRIPL2 KCND3 KCTD9 KHK KIF17 KIF2B KMT2C KRT4 LAMB3 LEMD1 LIN52 LRIT1 MAD2L1 MAGI3 MEGF10 MPEG1 MYC MYSM1 N4BP2 NELFCD NFKBIE NID2 NMS NOTCH1 NPHS1 NRXN1 NUCKS1 NUP214 OGDHL OR14C36 OR2A2 OR2S2 OR4Q3 OSBPL6 OTOF P2RY1 PALB2 PAPOLA PCDHA6 PIM1 PIM3 PLCD1 PLCG1 POT1 POU2F2 PPP1R16B PRKD1 PSMB5 PTK2 PTPRD PTPRK PTPRT PUS1 PYCR1 RAG2 RBM47 RCC1 REC8 RFPL3 RNF8 RPS15 RPS6KC1 SCAF1 SCAF4 SCN3A SF3B1 SFTPA2 SH3TC2 SHROOM3 SLC20A1 SLC24A2 SLC24A5 SLC27A4 SNPH SNX18 SP110 SPEN SPINK5 SRGAP1 SRSF7 SUPT16H TCHH TECTA TLK1 TMEM181 TMEM200A TNFAIP6 TNFRSF11B TP53 TRPM3 TSHZ1 TTLL5 UGT3A1 USP19 UST VPS13C WDR37 XYLB YTHDC2 ZBTB46 ZNF474 ZNF609 ZNF621 ZNF627 ZSCAN20 ZSCAN25

Column: 41467_2018_3170_MOESM4_ESM.xlsx-Clonal_Composition-Population
Caption: wide spectrum of evolutionary dynamics, including linear, divergent, and convergent evolution (Fig. 2 and **Supplementary Data**)  Supplementary Data 1
Genes (6): C2 C3 C4A C5 C6 C7

Column: 41467_2018_3170_MOESM4_ESM.xlsx-Somatic_Mutations-Gene_Hugo
Caption: wide spectrum of evolutionary dynamics, including linear, divergent, and convergent evolution (Fig. 2 and **Supplementary Data**)  Supplementary Data 1
Genes (388): AANAT AASDH ABI1 ACTA2 ACTG1 ADAMTSL3 ADCY6 ADGRB2 ADGRG3 AGO4 AIFM1 ALDH16A1 ALDOA ALOX5 AMER3 AMPH ANGEL1 ANKRD1 ANXA11 AOC3 ARHGAP18 ARHGEF11 ARL6IP5 ARMH3 ARRDC4 ASCC3 ASIC3 ASXL1 AXL B3GAT1 B3GNT8 BAG6 BAIAP3 BBX BCOR BDP1 BEST3 BICDL1 BIRC3 BRAF BSN BTBD1 BTG1 C10orf53 C1QTNF2 CACNA2D1 CASP2 CCDC180 CCDC32 CD248 CD93 CDC42BPB CDH17 CELSR1 CELSR3 CHD3 CHL1 CHPF CHST2 CLCA1 CLEC18B CLEC3A CLYBL CNTNAP2 COL11A1 COL22A1 CPAMD8 CPS1 CRTAP CSF1R CSMD2 CTNND2 CUL7 CXCR4 CYP17A1 CYP1A1 CYP26A1 DACH2 DAGLA DCAF12L1 DCHS2 DDX3X DENND2A DIAPH1 DMP1 DMRTC2 DMXL2 DOK3 DPPA2 DPYS DSEL DSG4 DUSP6 DYM DYSF E2F4 ECT2 EDIL3 EEFSEC EGR2 EIF4G1 ELP5 ENPP1 EPB41L4A EPC1 EPHA2 ERBB4 ERCC2 ERCC6 ESYT1 ETHE1 FAHD2B FAM117A FAM120B FAM184A FAM78B FAM8A1 FANCB FBN2 FBN3 FBXW11 FGF3 FILIP1 FLG FOXH1 FOXO3 FRYL FUT3 G6PC1 G6PC2 GAB4 GABPB1 GABRA1 GALP GBA2 GDAP1 GLP1R GOLGA1 GOLGA4 GOLGB1 GPC5 GPX6 GRN GUCY1A1 H2AC11 H2BC17 HAO2 HARBI1 HDC HELZ2 HHIP HIP1R HLA-DRB5 HLA-F HMCN1 HPCAL4 HRNR HROB HS3ST2 HTR2A IARS2 IGF2BP2 IGF2R IMPDH2 INPP5F INTS12 IRF2BP2 ISLR2 ITGA7 ITPRIPL2 JPH1 KANSL1 KCND2 KCND3 KCNK10 KCNQ2 KCTD9 KHK KIF17 KIF2B KMT2C KMT5B KRT4 KRT6C KRTAP19-1 LAMB3 LAMC1 LEMD1 LIN52 LLGL2 LONP2 LRIT1 LRP1B LRRC3 MAD2L1 MAGI1 MAGI3 MAMLD1 MAZ MED1 MEGF10 MESP2 MIEN1 MPEG1 MPRIP MTMR4 MUC17 MXRA5 MYBPC1 MYC MYCBP2 MYH11 MYOM2 MYSM1 N4BP2 NEBL NELFCD NFIA NFKBIE NID2 NIPA2 NLGN3 NMS NOTCH1 NPHS1 NR5A1 NRIP2 NRXN1 NRXN2 NUCKS1 NUDT16L1 NUP214 ODAD2 OGDHL OR14C36 OR2A2 OR2S2 OR4K15 OR4Q3 OSBPL6 OTOF OXER1 P2RX1 P2RY1 PALB2 PAPOLA PAPPA PARP3 PCBP1 PCDH7 PCDHA6 PGK1 PGK2 PHLDB2 PIM1 PIM3 PLA2G7 PLCD1 PLCG1 PMAIP1 POT1 POU2F2 POU3F4 PPP1R16B PPP4R2 PRAMEF10 PRAMEF2 PRDM9 PRKAB1 PRKD1 PSMB5 PTK2 PTPRD PTPRK PTPRT PUS1 PYCR1 RAG2 RB1 RBM47 RCC1 REC8 REG1A RESF1 RFPL3 RGS12 RIMKLB RING1 RNF6 RNF8 ROBO2 RPS15 RPS6KC1 RPSA SAGE1 SCAF1 SCAF4 SCN3A SCN3B SDK1 SEMA4A SERPINI2 SF3B1 SFTPA2 SH3TC2 SHROOM2 SHROOM3 SIX4 SLC17A5 SLC20A1 SLC24A2 SLC24A5 SLC27A4 SLC4A11 SLCO1B3 SLITRK5 SMCO3 SNAPC4 SNPH SNX18 SORCS3 SP110 SPATA31H1 SPEN SPINK5 SRGAP1 SRSF7 ST3GAL1 SUPT16H SVIL SYT9 TAOK1 TAS1R2 TCF23 TCHH TCN2 TECTA THAP12 THBS2 TIAM2 TLE6 TLK1 TMC2 TMEM178A TMEM181 TMEM200A TMEM71 TMEM72 TNFAIP6 TNFRSF11B TP53 TRAF2 TRIM39-RPP21 TRIM51 TRPC4AP TRPM3 TSHZ1 TTLL5 TTYH3 TULP4 UBE4A UCHL5 UGT2B15 UGT3A1 UNC5CL USP19 UST UTP20 VMP1 VN1R2 VPS13C WDR13 WDR37 WDR44 XRN1 XYLB YTHDC2 ZBTB46 ZFY ZNF155 ZNF474 ZNF554 ZNF609 ZNF621 ZNF627 ZNF804A ZSCAN20 ZSCAN25
